Paper: PMC9886283 (part 104 of 238)
Gene lists read by software from the paper's tables and supplementary files (Rummagene). Names were converted to human gene symbols, whatever the organism studied; row order is not kept.

Column: Table1.XLSX-target_module_dn_symbol-Unnamed_60
Caption: Click here for additional data file
Genes (2383): A2M AASS AATF ABCA2 ABCA3 ABCA5 ABCC1 ABCC3 ABCF3 ABHD8 ABL1 ABTB2 ACADS ACAN ACAT1 ACBD4 ACD ACLY ACOT11 ACOT9 ACOX1 ACP1 ACSL1 ACSL4 ACSL6 ACSM3 ACTA2 ACTB ACTL6B ACTN3 ACTN4 ACTR3 ACVRL1 ACYP2 ADAM11 ADAM12 ADAM22 ADAM23 ADAM28 ADAM30 ADAMTSL2 ADD3 ADGRA2 ADGRE5 ADGRL2 ADH1A ADH1C ADH5 ADI1 ADISSP ADK ADM ADM2 ADO ADRB1 ADRM1 ADSL AEN AFG3L2 AGFG1 AGGF1 AGPAT1 AGPAT2 AGPAT5 AGRN AHCY AHDC1 AHR AJAP1 AK2 AKAP10 AKAP11 AKAP8L AKR1A1 AKR7A2 AKR7A3 AKT1 ALAS1 ALCAM ALDH18A1 ALDH1A3 ALDH3A1 ALDH3B1 ALDH6A1 ALDOA ALG3 ALG8 ALOX12 ALOX15B ALPK1 AMD1 AMFR AMOT AMT ANGPT1 ANKMY1 ANKRD36 ANKS1A ANO2 ANOS1 ANP32A ANXA6 ANXA7 AP1S2 AP2S1 AP4E1 AP4M1 APAF1 APBB1IP APEH APEX1 APLNR APOBR APOL6 APP APTX AQP9 ARCN1 ARF1 ARFGEF1 ARFIP2 ARHGAP1 ARHGAP19 ARHGAP25 ARHGAP32 ARHGAP33 ARHGAP35 ARHGAP44 ARHGEF28 ARHGEF3 ARHGEF9 ARID3B ARIH1 ARIH2 ARL2 ARL4C ARMC6 ARNT2 ARPC1A ARPC4 ARPC5 ARPP19 ARSA ARSB ASCC3 ASF1B ASIC2 ASIC3 ASPM ASPSCR1 ASTE1 ASXL2 ATF1 ATF5 ATG9A ATMIN ATP13A1 ATP1A1 ATP1B1 ATP2A2 ATP2A3 ATP2B4 ATP2C1 ATP5F1B ATP5F1D ATP5F1E ATP5MC1 ATP5MC3 ATP5MF ATP5PB ATP5PD ATP6V0B ATP6V0D1 ATP6V0E1 ATP6V1B2 ATP6V1D ATPAF2 ATRNL1 ATXN1 AUH AURKA AURKAIP1 AURKB AXIN1 AXL B3GAT3 B3GNT2 B4GAT1 B9D1 BACH1 BAD BANF1 BASP1 BAZ1B BAZ2B BBS10 BBS7 BCL11A BCOR BCS1L BDH2 BEAN1 BEND5 BGN BICD1 BICD2 BID BIRC3 BIRC5 BLCAP BLM BLNK BLTP1 BLZF1 BMAL2 BMI1 BMP4 BMX BNC1 BNIP3 BOP1 BPHL BRIX1 BRPF1 BRSK2 BRWD1 BTD BTF3 BUB1 BYSL BZW1 C12orf43 C14orf93 C1GALT1 C1QBP C1QL1 C1orf115 C1orf159 C2orf72 CA12 CA2 CA4 CA5B CA8 CAB39 CABP1 CACNA1C CACNA2D2 CACNB2 CALB2 CALCOCO1 CALU CAMK1D CAMK1G CAMK2N1 CAMLG CAMSAP1 CAMSAP2 CAND2 CANT1 CAPN11 CAPN2 CAPNS1 CAPRIN1 CAPZA1 CAPZA2 CARD10 CARHSP1 CARM1 CARTPT CASC3 CASK CASKIN2 CASP7 CAST CAV1 CAVIN1 CBFB CBX3 CBX5 CBY1 CCDC134 CCDC177 CCDC181 CCDC25 CCDC92 CCHCR1 CCL2 CCNA2 CCNB1 CCNB2 CCNC CCND3 CCNF CCNG2 CCNH CCNI CCPG1 CCR2 CCT2 CCT4 CCT5 CCT7 CD151 CD209 CD2AP CD3E CD40 CD46 CD59 CD99 CDC123 CDC20 CDC25A CDC25B CDC27 CDC34 CDC37L1 CDC40 CDC42BPA CDC42EP3 CDC45 CDC50A CDC6 CDCA3 CDCA4 CDCA8 CDCP1 CDH10 CDH11 CDH2 CDH8 CDH9 CDK1 CDK13 CDK14 CDK20 CDK2AP1 CDK4 CDK5 CDKAL1 CDKN1C CDKN2D CDKN3 CDS2 CDV3 CEBPB CELF1 CELF2 CELF3 CEMIP2 CENPI CENPM CENPN CENPO CENPT CEP112 CEP152 CEP162 CEP164 CEP43 CEP68 CERS4 CFAP45 CFAP46 CGGBP1 CHAC1 CHAF1A CHCHD3 CHEK2 CHERP CHFR CHL1 CHM CHMP2B CHMP4A CHMP5 CHMP6 CHP2 CHPF CHPT1 CHRNA10 CHST7 CHSY1 CHTOP CIRBP CISH CKAP2 CKS1B CKS2 CLCF1 CLDN8 CLDND1 CLEC1A CLEC2B CLIC1 CLIC4 CLSTN1 CLTA CLTB CLTCL1 CMC2 CMTM6 CMTR1 CNDP2 CNKSR1 CNNM1 CNNM2 CNOT7 CNP CNPPD1 CNR2 CNTN1 CNTN2 COA1 COASY COG4 COG5 COG7 COL17A1 COL4A1 COL8A2 COL9A1 COLEC12 COMMD4 COPB2 COPS4 COPS5 COPS6 COPS7A COPS8 COPZ2 COQ10B COQ6 COQ8A COQ9 CORO1A CORT COTL1 COX15 COX5A COX6C COX8A COXFA4 COXFA4L2 CPNE3 CPNE7 CPSF1 CPSF6 CPTP CRABP2 CRELD1 CRHR1 CRK CROCC CRTAP CRYL1 CRYZ CSE1L CSF2 CSF2RB CSK CSNK2A2 CSRNP2 CSRNP3 CSRP1 CSRP2 CSTF1 CSTF2 CTC1 CTDP1 CTIF CTNNBIP1 CTNND1 CTPS2 CTSD CTSL CTSO CTSS CTTN CUL2 CUL4B CX3CL1 CXCL10 CXCL6 CXCR2 CXXC1 CYB5A CYB5R1 CYBA CYC1 CYCS CYFIP2 CYP27B1 CYP39A1 CYP46A1 CYP7B1 DAPP1 DARS2 DBN1 DCK DCLK2 DCLRE1A DCTN2 DCTN3 DCTPP1 DCX DCXR DDAH1 DDB2 DDX24 DDX39A DDX3Y DDX42 DDX47 DDX50 DDX52 DEDD DEK DENND1C DENND3 DENND4C DENND6B DENR DEPDC5 DERA DEXI DFFA DGAT1 DGCR2 DGKD DGKQ DHCR24 DHDDS DHFR DHRS3 DHRS9 DHX15 DHX30 DHX58 DICER1 DIDO1 DIPK1A DKC1 DLD DLEC1 DLG1 DLGAP1 DLGAP5 DLK2 DMAC2L DNAAF2 DNAI2 DNAI4 DNAJA1 DNAJA3 DNAJB5 DNAJB9 DNAJC17 DNAJC24 DNAJC28 DNAJC7 DNAJC9 DNASE1L1 DNM1 DNM1L DNM3 DNMT3B DNPH1 DNTTIP2 DOC2A DOCK2 DOCK9 DOP1B DPF2 DPH2 DPH5 DPM3 DPYSL2 DR1 DRAP1 DRC11 DRC4 DRG1 DSCC1 DSG2 DST DSTYK DUS4L DUSP11 DUSP12 DUSP14 DUSP26 DUSP4 DVL1 DVL3 DYNLL1 DYNLT3 DYRK1A DYRK3 DYRK4 DYSF E2F4 EAF2 EAPP EBNA1BP2 EBP ECH1 ECI1 ECI2 ECT2 EDC4 EDEM1 EDF1 EDIL3 EDNRA EDRF1 EED EEF1AKMT3 EEF1D EEF1E1 EEIG1 EFCAB11 EFCAB14 EFCC1 EFHD2 EFNA1 EFNA5 EFR3B EGFL6 EGLN3 EGR2 EHBP1 EHD2 EIF1 EIF1B EIF2AK3 EIF2B1 EIF2S1 EIF2S2 EIF3B EIF3G EIF3K EIF3M EIF4A1 EIF4A3 EIF4EBP1 EIF4H EIF5 ELAVL1 ELF1 ELF4 ELK1 ELOVL5 ELP1 ELSPBP1 EMC7 EMP1 ENDOG ENDOU ENGASE ENO1 ENOPH1 ENPP1 ENTPD1 ENTPD7 ENY2 EOLA2 EP400 EPB41L2 EPHB1 EPN3 EPPK1 EPRS1 ERAP1 ERBB2 ERC2 ERCC2 ERCC5 ERCC6L ERG28 ERH ERI2 ERLIN1 ESM1 ESR1 ESRRA ETF1 ETFB ETNK1 EVC EXO1 EXOSC7 EXOSC9 EXT1 EXT2 EZH2 F8 FAAP100 FABP4 FABP5 FABP6 FADS3 FAM114A1 FAM162A FAM163A FAM216A FAM32A FAM53B FANCI FASTKD2 FASTKD5 FAT1 FBXL18 FBXO5 FBXO7 FBXW2 FBXW4 FCGBP FCGR2C FCHO1 FDFT1 FDX1 FECH FEN1 FEZF2 FGD2 FGGY FHL3 FHOD3 FIBP FIG4 FKBP1A FKBP2 FKBP3 FKBP5 FKRP FLAD1 FLNA FLNC FLT3LG FNBP1 FNDC3A FNDC3B FNTA FOXA1 FOXA2 FOXC1 FOXD2 FOXJ3 FOXM1 FOXN1 FOXO1 FRAT1 FRG1 FRS3 FTH1 FTL FUBP1 FUBP3 FUS FXYD1 FXYD3 FXYD6 FZD10 FZD3 G3BP2 G6PC3 G6PD GAB2 GABPA GABPB1 GABRA2 GABRA4 GADD45GIP1 GALE GALK1 GALK2 GALNS GALNT10 GALNT11 GAN GANAB GAP43 GAR1 GAREM1 GAS6 GATD3 GBP1 GCDH GCLM GDAP1 GDF15 GDI2 GDPD2 GET3 GFAP GFUS GGCT GGH GINS3 GLB1 GLOD4 GLRX5 GLS GLS2 GLT8D2 GMFB GMIP GMPPA GNA11 GNAS GNAZ GNB1 GNE GNG11 GNG12 GNG5 GNL3 GNL3L GNLY GNPAT GNPDA1 GNRH1 GOLGA7 GOLGA8A GOSR2 GPAA1 GPATCH2L GPC1 GPC4 GPD2 GPN1 GPN2 GPNMB GPR162 GPR183 GPR22 GPR37L1 GPR39 GPR63 GPRASP1 GPRASP3 GRAP GRAP2 GRB10 GRB7 GRIN1 GRK5 GRM3 GRN GRPEL1 GRSF1 GRWD1 GSDMD GSK3A GSPT1 GSR GSTP1 GTF2A2 GTF2H1 GTF2H4 GTF2IRD1 GTPBP3 GTPBP8 GTSE1 GUF1 GUSB GYG1 GYG2 H1-2 H2AX H2AZ1 H2BC21 HACD3 HADH HADHA HAGH HARS1 HAT1 HDAC1 HDAC2 HDAC6 HDAC9 HDDC2 HERC3 HES1 HIC1 HIF3A HINT1 HIP1R HIRA HIVEP1 HIVEP2 HJURP HLCS HLTF HMG20B HMGCL HMGN2 HMGN3 HMGXB3 HMMR HMOX1 HNRNPAB HNRNPL HNRNPR HNRNPU HNRNPUL1 HOMER1 HOMER2 HOMER3 HOOK1 HOXA10 HOXB2 HOXB3 HOXC6 HPR HPRT1 HPS1 HRK HS1BP3 HS2ST1 HSD17B10 HSD17B7 HSF2 HSF4 HSP90AA1 HSPA12A HSPA13 HSPA14 HSPA4 HSPA8 HSPB1 HSPB3 HSPB6 HSPE1 HTATSF1 HTR2A HYAL1 HYAL2 IARS1 IARS2 ICA1 ICAM1 ICAM3 ICE1 ICMT ID2 IER3 IFIH1 IFITM2 IFITM3 IFNAR1 IFRD2 IFT25 IFT70A IFT88 IGF2BP2 IGFBP2 IGFBP4 IGFBP7 IGSF1 IL10 IL13RA2 IL16 IL17RC IL18R1 IL18RAP IL23A IL36R IL36RN IL6ST IL7 ILF2 ILK IMP4 IMPA1 IMPDH2 INA ING1 INHBB INPP1 INPP4A INPP5B IRAK3 IRAK4 IRF2BP1 IRS1 IRX4 ISG20L2 ISOC1 IST1 ISYNA1 ITGA10 ITGA6 ITGAL ITGB1BP1 ITGB2 ITGB4 ITGB5 ITGB7 ITPRID2 ITSN2 JADE1 JMJD4 JMJD6 JPH2 JPT1 JRKL JTB JUN KALRN KANK1 KANK2 KANSL1L KANSL2 KARS1 KAT7 KATNIP KBTBD2 KCNAB3 KCNB1 KCNC1 KCNC4 KCND3 KCNE4 KCNH6 KCNIP2 KCNJ12 KCNJ3 KCNJ4 KCNJ6 KCNJ9 KCNK5 KCNMA1 KCNMB2 KCNMB4 KCNN1 KCNS3 KCTD13 KCTD2 KCTD5 KCTD7 KDELR2 KDM2A KDM3A KDM3B KDM4A KDM5A KDM6A KDM8 KDR KEAP1 KHDRBS1 KHSRP KIAA0232 KIF11 KIF14 KIF16B KIF18B KIF20A KIF22 KIF3C KIF4A KIF5C KIFAP3 KIFBP KIRREL1 KL KLF10 KLF11 KLF2 KLF7 KLHL22 KLHL24 KLHL25 KLHL36 KLK11 KLRD1 KMO KNTC1 KPNA2 KRT10 KRT23 KRT32 KRT7 KTN1 LAMA4 LAMB1 LAMB4 LAMTOR2 LAMTOR3 LANCL2 LAP3 LARP1 LASP1 LATS1 LCOR LDAH LDB1 LDHA LDHB LEMD3 LEPR LETM1 LIG1 LIG4 LILRB1 LIPA LIPE LITAF LLGL2 LMAN2L LMBRD1 LMNB2 LMOD1 LMTK2 LNPEP LPAR3 LPAR6 LPGAT1 LPP LRBA LRCH3 LRP10 LRP12 LRP6 LRPAP1 LRRC14 LRRC20 LRRC41 LRRC49 LRRC59 LSAMP LSM2 LSM4 LSM5 LSM6 LST1 LTBP4 LUC7L2 LUZP1 LXN LY6G6C LY96 LYPLA1 LYRM1 LYST M6PR MAB21L4 MACF1 MAD2L1 MAD2L1BP MAF MALT1 MAN1A1 MAN1A2 MANEA MAP1LC3B MAP2K2 MAP2K3 MAP2K6 MAP2K7 MAP3K10 MAP3K4 MAP4K4 MAPK1IP1L MAPK6 MAPK8IP3 MAPK9 MAPKBP1 MAPRE3 MARK3 MAST4 MAT2A MAVS MBTD1 MBTPS1 MC4R MCM10 MCM2 MCM5 MCM7 MCM9 MCPH1 MDN1 ME1 MED24 MED25 MED6 MEGF8 MEIS2 MELK MEST METAP1 METRN METTL25B METTL5 METTL8 MFAP3 MFF MFN1 MFN2 MGAT2 MGRN1 MGST2 MIA3 MICA MICALL1 MICU2 MID1IP1 MID2 MIER2 MIF MIS18A MIS18BP1 MKNK1 MKS1 MLANA MLEC MLXIPL MMADHC MMP14 MMP15 MMP19 MMP2 MMP24 MMP28 MOAP1 MOB3B MOCS1 MORC4 MORF4L2 MPDZ MPG MPHOSPH10 MPHOSPH8 MPHOSPH9 MPPED1 MPRIP MPV17 MPZL1 MRGBP MROH7 MRPL12 MRPL19 MRPL2 MRPL20 MRPL33 MRPL48 MRPL9 MRPS12 MRPS16 MRPS30 MRPS33 MRPS35 MRTFA MS4A2 MSANTD2 MSH2 MSH3 MSH6 MSL2 MSR1 MSRB2 MST1R MTCH1 MTCH2 MTF1 MTHFD1 MTHFD2 MTMR11 MTMR4 MTNAP1 MTOR MTSS2 MXD1 MXD3 MXRA7 MYBL2 MYC MYCBP MYCL MYF5 MYL12A MYL4 MYL6B MYO6 MYO7A MYOZ2 MYOZ3 N4BP3 NAA35 NAB2 NABP2 NADK NAE1 NAGA NAGLU NAIP NALF1 NAT10 NCAM1 NCAN NCAPD2 NCAPG NCAPG2 NCAPH NCF2 NCF4 NCK2 NCOA3 NDC1 NDRG1 NDST3 NDUFA1 NDUFA3 NDUFA6 NDUFAB1 NDUFAF3 NDUFB11 NDUFB2 NDUFB6 NDUFS1 NDUFS6 NECAB3 NECTIN2 NECTIN3 NEMF NETO2 NF1 NFASC NFATC2IP NFE2L1 NFE2L2 NHP2 NIN NIPA2 NIPSNAP1 NIT1 NIT2 NLRP2 NME4 NME5 NMI NMU NNMT NOAZFP NOC4L NOCT NOL11 NOLC1 NONO NOP16 NOP2 NOP53 NOP56 NOTCH4 NPC1 NPC2 NPDC1 NPEPL1 NPIPA1 NPIPB3 NPM1 NPM3 NPTN NPY1R NQO1 NQO2 NR2F2 NR2F6 NRAS NRBF2 NRCAM NRDC NRDE2 NRF1 NRG2 NRIP1 NSD2 NSUN5 NT5C NT5DC2 NUAK1 NUBP2 NUDCD3 NUDT15 NUDT18 NUDT2 NUP37 NUP43 NUP54 NUP62 NUP85 NUP93 NUP98 NUPR1 NUSAP1 NVL NXPH3 NXPH4 OAZ1 OBSL1 ODC1 OLA1 OLFML2B OPA1 OPCML OPRL1 OPTN OR12D3 ORC3 ORC4 ORC5 ORC6 ORMDL2 OSBPL2 OSER1 OSGEP OSGEPL1 OSR2 OTUB1 OTUB2 OTUD4 OXSM OXSR1 P2RX4 P3H1 P3H4 P4HA2 PA2G4 PACC1 PAFAH1B1 PAFAH1B3 PAFAH2 PAICS PAK2 PAN2 PAPOLA PAPSS2 PAQR3 PARD3 PARG PARP2 PARP3 PARP4 PARP8 PATZ1 PAXIP1 PBK PBX2 PCBD1 PCDH9 PCDHB3 PCDHB6 PCGF2 PCGF3 PCK1 PCLAF PCM1 PCMT1 PCNA PCSK6 PCTP PCYOX1L PCYT1B PDE1B PDE1C PDE5A PDE8A PDGFRB PDHA1 PDHB PDHX PDLIM2 PDLIM7 PDPR PDS5B PDYN PDZK1IP1 PEBP1 PEF1 PEG10 PELP1 PEMT PEPD PEX19 PEX26 PEX7 PFKFB1 PFKM PFN1 PGAM1 PGAP1 PGAP2 PGD PGM1 PGPEP1 PGRMC1 PHB1 PHC1 PHC3 PHF1 PHF3 PHGDH PHLPP2 PHTF1 PHTF2 PI4K2A PIAS4 PIGH PIGT PIGZ PIK3C2B PIK3C2G PIK3CA PIK3IP1 PILRB PIN1 PINK1 PIP4K2A PIP4K2B PITPNA PITRM1 PKMYT1 PKP2 PLA2G4A PLA2G4C PLA2G6 PLA2G7 PLAT PLAU PLCL1 PLD2 PLEKHG6 PLEKHM1 PLGRKT PLIN2 PLPP3 PLPPR4 PLSCR4 PMP22 PMPCA PMPCB PMS1 PMVK PNISR PNO1 PNP PNPLA3 PNPLA4 PNPO PNRC1 POLA1 POLD1 POLD3 POLD4 POLDIP3 POLM POLR1D POLR2A POLR2D POLR2E POLR2F POLR2G POLR2I POLR2L POLR3C POLR3D POLR3K POMGNT1 PON2 POP4 POP5 POPDC2 POU3F2 POU3F3 PPA1 PPA2 PPAT PPCS PPFIA3 PPIA PPIB PPIE PPIH PPP1CA PPP1R14B PPP1R15A PPP1R1A PPP1R8 PPP2R3B PPP2R5B PPP2R5E PPP4R2 PPP6R2 PPP6R3 PPWD1 PRAMEF10 PRC1 PRDM1 PRDX6 PRIM1 PRIM2 PRKAA2 PRKACA PRKAG1 PRKAR2B PRKCA PRKCD PRKCG PRKCI PRKCSH PRKCZ PRKD1 PRKDC PRKG1 PRLR PRMT1 PRMT5 PRPF19 PRPF39 PRPS1 PRPS2 PRPSAP1 PRR7 PRRC2A PRRC2C PRSS16 PRSS53 PRUNE2 PSD PSD4 PSG2 PSIP1 PSKH1 PSMA3 PSMB4 PSMB5 PSMB8 PSMD2 PSMD3 PSMD4 PSMD6 PSMD9 PSME2 PSME3 PSMG1 PSMG2 PSORS1C2 PTCH1 PTGFR PTGS1 PTK2B PTMA PTOV1 PTPN12 PTPN4 PTPN7 PTPRF PTPRH PTPRU PTTG1 PUF60 PUM2 PUS7 PVALB PWP1 PXMP2 PYCR1 PYROXD1 QDPR RAB11FIP2 RAB1B RAB20 RAB27A RAB33A RAB36 RAB6B RAB7A RAB8A RABAC1 RABL3 RACGAP1 RAD1 RAD52 RAE1 RAI14 RALB RAMP2 RAN RANBP1 RAP2A RAPGEF5 RARG RARRES2 RASGRP2 RASGRP3 RASL12 RASSF7 RASSF8 RB1 RB1CC1 RBBP5 RBFOX2 RBM14 RBM15 RBM25 RBM42 RBMS3 RBX1 RCBTB2 RCN1 RCN3 RDH11 RECQL RECQL5 REPIN1 RETREG3 RFC2 RFK RFNG RFXAP RGCC RGN RGS10 RGS3 RGS4 RHBDL1 RHOA RHOH RHOT1 RHOT2 RIC3 RIMBP2 RIMS3 RIPOR1 RMC1 RMDN1 RND3 RNF115 RNF19A RNF25 RNF4 RNF43 RNGTT RNMT RNPEPL1 RNPS1 ROCK1 ROR2 RORA RORC RPA2 RPA3 RPA4 RPIA RPL11 RPL12 RPL13A RPL14 RPL15 RPL17 RPL19 RPL22 RPL23A RPL24 RPL26 RPL26L1 RPL27A RPL29 RPL3 RPL31 RPL34 RPL37 RPL38 RPL4 RPL41 RPL6 RPL7 RPL8 RPLP0 RPN1 RPP30 RPP38 RPS16 RPS2 RPS20 RPS23 RPS24 RPS27 RPS27A RPS29 RPS3 RPS6 RPS6KA5 RPS6KB1 RPS8 RPUSD2 RRAGA RRBP1 RRP1 RRP1B RRS1 RSL1D1 RSL24D1 RTN2 RTRAF RUFY1 RUNDC3A RUNX1 RUVBL1 RXYLT1 S100A13 S100A14 S100A2 S100A4 S100A6 S1PR1 SAC3D1 SACK1E SACM1L SACS SAFB SAMD4B SAXO6 SBF1 SCAMP2 SCAMP5 SCAND1 SCARB1 SCARB2 SCARF1 SCGN SCLY SCML2 SCN2B SCN4A SCNN1D SCP2 SDC1 SDHB SDHC SDHD SEC11A SEC14L2 SEC16A SEC22A SEC24A SEC61B SECISBP2L SEH1L SELE SELENOW SEMA5A SENP6 SERBP1 SERGEF SERINC5 SERPINA1 SERPINB1 SERPINB13 SET SETDB1 SF1 SF3B1 SF3B2 SF3B3 SFPQ SGSH SH2D3A SH2D4A SH3BGRL SH3BP2 SH3BP4 SH3BP5 SH3PXD2A SHLD2 SHMT2 SIGLEC7 SIGLEC9 SIM1 SINHCAF SIRPA SIRT6 SKIC2 SKP1 SKP2 SLAMF8 SLC11A2 SLC12A5 SLC12A7 SLC25A1 SLC25A15 SLC25A28 SLC25A46 SLC25A5 SLC25A6 SLC27A6 SLC2A11 SLC34A2 SLC35A2 SLC35B1 SLC35E2B SLC35F2 SLC35F6 SLC38A10 SLC3A2 SLC43A1 SLC43A3 SLC66A2 SLC6A14 SLC75A1 SLC7A5 SLC8A2 SLC9A5 SLCO3A1 SLF2 SLIRP SLIT1 SMAD2 SMARCD1 SMARCD2 SMARCE1 SMC3 SMC4 SMG6 SMIM7 SMPX SMS SMU1 SMYD3 SNAP25 SNAP91 SNAPC1 SNAPC2 SNCB SNF8 SNIP1 SNRNP40 SNRPA SNRPA1 SNRPB SNRPB2 SNRPC SNRPD1 SNRPD2 SNRPE SNRPF SNUPN SNX1 SNX17 SNX5 SNX6 SNX7 SOCS2 SOCS5 SORBS3 SORD SORT1 SOS1 SP140 SPAG1 SPAG6 SPAG7 SPATA20 SPATA7 SPCS1 SPCS3 SPDEF SPDL1 SPHK1 SPI1 SPN SPOCK1 SPOP SPOUT1 SPRED2 SPRING1 SPSB3 SPTBN5 SPTLC1 SPTLC2 SQSTM1 SRGAP3 SRI SRRM1 SRRT SRSF1 SRSF3 SRSF6 SRSF7 SSNA1 SSPN SSR1 SSR2 ST3GAL2 ST6GALNAC4 ST8SIA3 STAMBP STAP2 STARD5 STEAP4 STK16 STK25 STMN1 STUB1 STUM STX12 STX3 STXBP2 STXBP5L STYXL1 SUB1 SUCLG1 SULT1A2 SUMO3 SUPT16H SUPT7L SUPV3L1 SUV39H1 SUV39H2 SUZ12 SYNCRIP SYNE1 SYNPO SYP SYPL1 SYT13 SYT17 TACC3 TADA3 TAF11 TAF4B TAF6L TAGLN TAGLN3 TAP2 TARBP2 TATDN2 TBC1D10B TBC1D13 TBC1D5 TBCB TBCC TBKBP1 TBPL1 TBX21 TBX5 TBX6 TCAF1 TCEA2 TCEAL2 TCERG1 TCF3 TCF7 TCF7L2 TCN2 TDP1 TEDC2 TEKT2 TENM4 TENT4A TEP1 TERF2IP TES TESK1 TET3 TEX10 TEX261 TFAP2A TFDP2 TFG TGIF1 TGM2 THADA THAP12 THAP3 THAP7 THOP1 THRAP3 TICAM1 TIMELESS TIMM13 TIMM17A TIMM17B TIMM9 TIMP3 TINF2 TIPIN TK1 TKFC TKT TLCD3A TLE1 TLE4 TLE5 TLN2 TLR3 TLR7 TM2D1 TM2D3 TM4SF1 TM4SF5 TM6SF1 TM9SF2 TM9SF4 TMBIM1 TMBIM6 TMCO1 TMED10 TMED2 TMED3 TMEM106C TMEM109 TMEM11 TMEM123 TMEM127 TMEM160 TMEM161A TMEM185B TMEM222 TMEM242 TMEM259 TMEM33 TMEM35A TMEM41B TMEM50A TMEM50B TMEM51 TMEM74B TMEM97 TMOD2 TMPO TMX4 TNFAIP2 TNFAIP3 TNFRSF10B TNFRSF10D TNFRSF1B TNFRSF21 TNFRSF4 TNFSF13 TNKS TNNI3 TNNT3 TNRC6B TNS1 TNS4 TOGARAM1 TOLLIP TOMM20 TOMM22 TOMM34 TOP2A TOPBP1 TOR1A TP53 TP73 TPD52L1 TPI1 TPM1 TPSAB1 TPX2 TRA2B TRAIP TRAK1 TRAK2 TRAM1 TRAM2 TRANK1 TRAPPC3 TRAPPC4 TRAPPC6A TREM2 TRIAP1 TRIB3 TRIM13 TRIM26 TRIM28 TRIM31 TRIM44 TRIM45 TRIP10 TRIP11 TRIP13 TRIP6 TRMT1 TRMT11 TRMT112 TRMT13 TRMT1L TRO TRPC6 TRPV4 TSFM TSKS TSKU TSNAXIP1 TSPAN1 TSPAN14 TSPAN2 TSPAN3 TSPAN4 TSPAN6 TSPO TSR1 TTC12 TTC33 TTC38 TTLL12 TTN TUBA1A TUBA4A TUBB TUBB6 TUSC2 TXLNA TXN TXNIP TXNL4A TXNRD1 TYK2 TYMS TYR U2SURP UAP1 UBA6 UBE2A UBE2C UBE2D2 UBE2G1 UBE2I UBE2M UBE2N UBE2S UBE2V2 UBE2Z UBE3C UBOX5 UBP1 UCK2 UGCG UGDH ULK1 UNC119B UNC5C UNG UNKL UPF3A UPP1 UQCR10 UQCRC1 UROD USF2 USP11 USP22 USP27X USP48 USP49 USP7 UTP11 UTP3 VAC14 VAPA VAPB VAT1 VCL VCP VDAC1 VDAC2 VEGFA VEZF1 VIM VIP VPS13B VPS53 VRK1 VSIG4 WASF2 WASHC4 WASHC5 WDCP WDHD1 WDR1 WDR18 WDR45B WDR70 WDR76 WDR82 WFS1 WIPF1 WIZ WNT5B WNT6 WSB2 WWTR1 XBP1 XPNPEP2 XPO6 XPO7 XRCC4 XRCC5 YEATS2 YIPF4 YJU2 YLPM1 YME1L1 YOD1 YPEL1 YRDC YTHDF2 YWHAE ZBBX ZBED2 ZBTB11 ZBTB14 ZBTB22 ZBTB3 ZBTB44 ZBTB5 ZBTB6 ZBTB7B ZC3H12A ZC4H2 ZCCHC10 ZCCHC14 ZDHHC14 ZDHHC18 ZER1 ZFHX2 ZFHX4 ZFP2 ZFP37 ZFP69B ZFPL1 ZFPM2 ZFR2 ZFYVE21 ZFYVE26 ZKSCAN1 ZMPSTE24 ZNF106 ZNF112 ZNF117 ZNF140 ZNF143 ZNF146 ZNF148 ZNF154 ZNF180 ZNF219 ZNF225 ZNF232 ZNF235 ZNF254 ZNF264 ZNF268 ZNF277 ZNF292 ZNF324 ZNF331 ZNF335 ZNF350 ZNF385D ZNF395 ZNF423 ZNF428 ZNF440 ZNF45 ZNF473 ZNF557 ZNF571 ZNF669 ZNF688 ZNF711 ZNF76 ZNF84 ZNHIT2 ZRSR2 ZWINT
